Paper: PMC5126826
Gene lists read by software from the paper's tables and supplementary files (Rummagene). Names were converted to human gene symbols, whatever the organism studied; row order is not kept.

Column: 12864_2016_3295_MOESM1_ESM.xlsx-Table_S4-Unnamed_13
Genes (165): GPR150, LRP2, FTH1, NDUFA7, HMGB2, MCM3, ADGRL4, RBBP6, KRT1, CENPE, CENPI, GRIN1, RETSAT, FN1, ITGA8, DZIP1, TLR5, KIF11, NDUFA3, ATF5, ENPP7, NPY2R, KBTBD3, CETN3, RAD51, HNRNPL, PHEX, GMNN, MMP28, NUDT5, NUP93, TRPV1, RAN, KIF15, MYB, BACE2, HNRNPA2B1, FBN1, POLA2, PODXL, DECR1, SNRPB2, URM1, NEUROG2, MCM8, PTTG1, CNTN5, HMGN2, NDUFB7, LMNB1, LSM7, MLH1, COX5B, PASK, CDH5, CCNA2, MAS1, BGN, MYLK, CAMK1, TIMELESS, PDGFRB, ORC1, HASPIN, MGAT2, EPHX1, DNAL1, TOP2A, EIF1AD, RAD50, LIG1, SLC46A2, MCM2, RPA3, PBK, FANCD2, MSH4, HES5, NOS3, BUB1, CAV1, CDK2, MMP9, GPR135, RASSF2, UCHL1, DCK, NASP, DIRAS2, TRPC1, KPNA2, ORAI2, CLCA4, SMC1A, NID1, CKS1B, KCNK3, TRIM7, HAUS4, LIFR, LGALS3, PRDX1, BIRC5, KCNH3, CLIC5, MOV10L1, INCENP, GPC3, TIMP1, LSM3, SFRP2, CDK6, HAAO, MCM10, HSPB1, TSPO, SMC2, LSM5, OPTC, F2, CDT1, ORC6, THBS1, MDH1, GABPB1, ORC5, CIT, RNASEH2B, RRM1, PCNA, CNTLN, TOP1, SLC16A9, COX7B, KIF22, FHL2, MUC1, BNIP3, MCM6, SRSF7, HNRNPK, GPR146, SNCA, TOB1, GSTK1, BCL6, TFAP4, KIFC1, SLIT1, ST8SIA1, ADCY4, HGSNAT, FMOD, STMN1, RHEBL1, CCNB1, POLA1, POLD1, NEIL3, CHEK2, FAAP24, MSH2, CCNE1, VIPR1, SGO2

Column: 12864_2016_3295_MOESM1_ESM.xlsx-Table_S5-Unnamed_13
Genes (14): TSHR, CTSL, CTSS, KDM6B, CPA3, GAL, CCN1, GZMK, HNRNPA2B1, CKS1B, CTSK, RAB17, PYY, CCNA2

Column: 12864_2016_Article_3295.nxml--Symbol
Caption: studies, IGFBP2 and IGF2-B revealed up-regulated expression when the nuptial spines were developed (Table **6**)  Significantly differentially expressed genes involved in the two candidate pathways in Leptobrachium boringiiInsulin/insulin-like growth factor-related genesIGFBP2IGF2-BnsCCNSteroid hormone-related genesHSD17B11HSD17B6HSD17B2ESR1fRLXPGR
Genes (10): LDHA, HIGD1A, COL28A1, CD59, TMEM229B, OGN, CSTB, GAA, SERPINB4, NPPC

Column: 12864_2016_Article_3295.nxml--Gene_name
Genes (6): ESR1, HSD17B6, IGFBP2, PGR, HSD17B11, HSD17B2
